Paper: PMC12666315
Source: Rummagene, which extracts columns of genes from supplementary tables. Genes are given as human symbols even where the study used another organism, and not in the table's order.

Column: can-23-1851_supplementary_figure_s4_suppsf4.pdf-0-Unnamed_6
Genes (19): ALCAM, ATOH1, BEST4, CA2, EPCAM, EPHB2, FABP1, FCGBP, LEFTY1, LGR5, MEX3A, OLFM4, OTOP2, PROX1, PTPRO, SLC26A3, SMOC2, SOX9, ZG16

Column: can-23-1851_supplementary_table_s1_suppst1.xlsx-Primers-Unnamed_0
Genes (13): LIG4, NHEJ1, PARP1, PCNA, POLB, PROX1, RAD50, XRCC1, XRCC2, XRCC3, XRCC4, XRCC5, XRCC6

Column: can-23-1851_supplementary_table_s2_suppst2.xlsx-SW620_and_R18_mass_spectrometry-Unnamed_1
Genes (9): CHD4, IMPDH1, LIG3, MSH2, RFC1, RUNX1, TOP1, VRK3, XRCC1

Column: can-23-1851_supplementary_table_s2_suppst2.xlsx-SW620_mass_spectrometry-Unnamed_2
Genes (9): INF2, IPO7, MSH6, MYCBP2, NCAPD2, PARP1, PKP3, SMC2, XPO7
